Paper: PMC8802631
Source: Rummagene, which extracts columns of genes from supplementary tables. Genes are given as human symbols even where the study used another organism, and not in the table's order.

Column: fnmol-14-752403.nxml--Gene_Symbol
Caption: = 0.0002, p = 5.38e-26, located in the body of the nearest gene VPS52 (**Table 2**)  A 6-Month Aerobic Exercise Training–Induced Changes in DNA Methylation in African American MCI Subjects – Top 20 CpG SitesVPS52SCARB1ARTNNR1H2PPP2R5DCAB39SNORD115-41DLL4CTNNBIP1SAFB2XBP1GIT2PLD1BCL6MTRCD81
Genes (15): XBP1 GIT2 BCL6 DLL4 ARTN VPS52 CTNNBIP1 SAFB2 MTR CD81 SCARB1 CAB39 PLD1 NR1H2 PPP2R5D
